Paper: PMC9813374
Gene lists read by software from the paper's tables and supplementary files (Rummagene). Names were converted to human gene symbols, whatever the organism studied; row order is not kept.

Column: 41408_2022_Article_774.nxml--Categories
Caption: different age groups. Regarding cytogenetic changes based on the refined Medical Research Council criteria [**2**]  Comparison of gene mutations between AML patients with and without MDS-R mutationsWithout MDS-R mutations (n = 525, 76.6%)Activated signalingFLT3-ITDLow a,bFLT3-TKDKITNRASKRASPTPN11Tumor suppressorWTIPHF6NPM1DNA methylationIDH2DNMT3ATET2Cohesin complex genesRAD21SMC1ASMC3Transcription factorCEBPA bZIP in-frameGATA2ETV6RUNX1Chromatin modifiersBOCREZH2Spliceosome complex genesSRSF2U2AF1ZRSR2
Genes (21): CEBPA DNMT3A ETV6 EZH2 FLT3 GATA2 IDH2 KIT KRAS NPM1 NRAS PHF6 PTPN11 RAD21 RUNX1 SMC1A SMC3 SRSF2 TET2 U2AF1 ZRSR2
